Paper: PMC11511215
Source: Rummagene, which extracts columns of genes from supplementary tables. Genes are given as human symbols even where the study used another organism, and not in the table's order.

Column: polymers-16-02905.nxml-Table_2-BHRF
Genes (8): F5 ATP5PF F10 F8 F9 F3 F7 F2
